Paper: PMC6351539
Source: Rummagene, which extracts columns of genes from supplementary tables. Genes are given as human symbols even where the study used another organism, and not in the table's order.

Column: 41467_2018_8259_MOESM12_ESM.xlsx-Supp_Data_9-Unnamed_14
Caption: had a single variant with a probability of >50% of being causal (Supplementary Data **9**)  Supplementary Data 9
Genes (60): ACP2, CCDC12, CTBP1, RASD1, RORB, PER3, EFNA5, ROBO2, LSM7, FIG4, ADSL, PCYOX1, USP34, VIP, PER2, TTC28, GPR26, RFX4, CCDC90B, BCL11A, ARHGAP15, BEGAIN, FOXP4, KLF5, TCF4, RPS27, GOSR2, MAT2B, IFT54, SEC11C, PRDM2, PRKRIP1, PHACTR1, FANCL, MRAS, EGLN2, DUS3L, RAD23B, GNAO1, CABP1, FOXP1, SOX1, CIRSR, SNX11, NRXN1, CAMTA1, MEF2C, AK5, FBXO3, PSME4, NRXN3, RFTN2, DHODH, PTBP2, PER1, DENND1A, ZBTB16, RASA4, STIM2, ADAM10

Column: 41467_2018_8259_MOESM12_ESM.xlsx-Supp_Data_9-Unnamed_16
Caption: had a single variant with a probability of >50% of being causal (Supplementary Data **9**)  Supplementary Data 9
Genes (47): SOX1, XPNPEP3, ESR2, PDE4B, TBL1XR1, RUNX1T1, RPS27, BCL11A, ADAM23, ADSL, FOXP2, FOXP1, RGS16, ZFHX3, FANCL, NPAS2, PHACTR1, ADD1, PDE10A, MEF2C, RPRML, MYO16, CD83, HCRTR2, TTC28, OXTR, GPR26, CABP1, SKAP1, LRPPRC, PCSK2, TCF4, DOCK3, PLCL1, ROBO2, SOX2, ZBTB16, PDE8B, ZCCHC2, LSM7, PRDM2, KCNJ4, MAEA, AK5, STIM2, RIMS1, FEZF1
